Source: Rummagene, which extracts columns of genes from supplementary tables. Genes are given as human symbols even where the study used another organism, and not in the table's order.

Genes (361): ABCB5 ABL1 ACCS ADD2 AGBL3 AGO1 AHRR AICDA AIFM2 AKAP19 AKR7A3 AKR7L ALK ANKMY1 ANO8 APC APC2 ARHGAP6 ARMC3 ARMC9 ARSK ASTN2 ASXL2 ATR B3GALT1 BAHCC1 BANK1 BCL11B BMP8A BMPER BNC2 BRDT BTNL9 C12orf42 C1orf216 C3orf62 CABIN1 CACNA1A CACNA1C CACNA1E CACNA1I CALN1 CAND2 CAVIN2 CCDC71L CCSER1 CCSER2 CD83 CDH8 CHAC2 CHD7 CLDN23 CMTM3 CNTN5 COL23A1 COL24A1 COMMD10 CPEB3 CPLANE1 CPXM2 CR1L CRB2 CREB5 CRYBG1 CSGALNACT1 CSMD2 CSRNP3 CTNND2 CTSV CYB5R2 CYP24A1 CYP2E1 CYP2J2 DCAF10 DCAF4 DGKG DIRAS3 DIXDC1 DLEU7 DLG2 DMGDH DNAAF5 DNAH5 DNAH7 DNAI7 DNAJB5 DNMT1 DOCK10 DOCK4 DOCK7 DPP10 DPP6 DSCAM DSCAML1 DYNC2H1 DYRK1B EAF2 EFCAB10 EFCC1 EIF2AK4 EIF4E1B ELMOD1 ELP4 EMILIN2 EPB41 ERLIN2 EXOC3L4 EXOC6 FAM13A FAM13C FAM149A FAM174B FAM184B FAM50B FANCC FBLN7 FBXO36 FGF12 FGF14 FHOD3 FMN2 FOXP4 FRMD3 FTO FUZ GAD1 GADL1 GAL GAL3ST1 GALK2 GALNT13 GET1 GJA3 GLIS3 GMDS GPM6A GPR39 GPR78 GPRIN1 GRB10 GREB1 GRID2 GRIK4 GRIN2C GRM5 GSN HCN2 HELZ2 HIVEP3 HM13 HMX1 HOOK3 HUNK ICA1L IGF1R IGF2 IGF2R IGSF10 IL12RB2 IL1RAPL1 ILDR2 IMMP2L ING2 INO80D INPP5F INSC INSYN2A ISL2 ITGA8 ITGBL1 JAM3 JPH1 KCNH2 KCNMA1 KCNQ1 KCNQ5 KLHDC10 KNL1 L3MBTL1 LIMS2 LIN28B LINGO1 LRP1B LRRC8C LRRC8D LRRTM4 MAGI1 MAGI2 MAN2B1 MAP3K10 MAPK8IP2 MARCHF1 MCCC1 MDGA1 ME1 MECOM MEIOB MELTF MEST MGAT4C MGAT5B MKRN3 MLKL MOCS1 MSR1 MYO16 MYO1D N4BP2L1 NAA60 NAALADL2 NAGS NAP1L5 NCK2 NECAB3 NKX1-2 NKX3-2 NLGN1 NOX4 NPAS3 NR6A1 NRL NRXN1 NTM NUDT12 NYAP1 ONECUT2 OSBPL5 OSR1 PALLD PAX9 PDE10A PEG10 PEG3 PIK3R1 PKIA PLAGL1 PLEKHG4B POLH POP1 PPFIA4 PPP2R5C PRDM11 PRELID3A PRKAG2 PRMT2 PSD3 PSEN1 PSMD9 PTGDR PTN PTPRD PTPRN2 PTPRO PTPRU PURA R3HCC1 RADIL RARB RASA1 RASGEF1A RASGRF1 RASSF3 RBFOX1 RBM20 RBMXL2 RGMA RGS3 RGS7BP RHOBTB3 RNF2 RNF225 ROBO2 RPS6KA2 RYR1 RYR3 SCART1 SCFD2 SCIN SCUBE2 SEMA3E SFRP2 SGCZ SGMS1 SH3BP2 SHANK3 SIAH1 SLC35F4 SLC39A12 SLC46A2 SLC4A7 SLC67A1 SLC6A12 SLC8A1 SLCO1C1 SLMAP SNRPN SNU13 SPAG16 SPINK5 SPRN SPTLC1 SRD5A2 SRPK2 ST8SIA1 STAC STARD13 STX4 SVOPL SYNPR SYT2 TAFA2 TAOK3 TASOR2 TBC1D30 TBC1D5 TENM2 TENM4 TGFBR3 THAP3 THSD7A THSD7B TLR2 TMEM17 TMEM233 TNFRSF11A TPST1 TRPM3 TTBK2 TTC39A TUSC3 UCN UNC13C USP50 USP6 VEGFC VWA2 VWF WDR12 WDR72 WNT7B WSCD2 WWOX ZC3H12C ZFAT ZFP64 ZFP90 ZFYVE28 ZHX3 ZNF154 ZNF331 ZNF385D ZNF396 ZNF503 ZNF559-ZNF177 ZNF578 ZNF597 ZNF808 ZNF853 ZNF875 ZNF883 ZSCAN16
Column: 41467_2025_65337_MOESM4_ESM.xlsx-Supplemental_Table_3-Max_ENSG

Genes (141): ACCS ACTL10 AGBL3 AGO1 AHRR AIFM2 ANO8 APC2 ARHGAP6 ASIC2 CACNA1A CACNA1C CACNA1E CACNA1I CBR1 CCDC71L CD83 CDH22 CHD7 CLDN23 COL23A1 CPXM2 CRB2 CREB5 CRTAC1 CRYBG1 CYP24A1 CYP2J2 DCAF10 DENND3 DIRAS3 DIS3L2 DLEU7 DLGAP1 DNAH7 DNMT1 DOCK1 DPP6 DSCAM EFCC1 ERLIN2 FAM149A FAM174B FAM50B FANCC FGF12 FGF14 GADL1 GJA3 GLIS3 GNAS GNG13 GPR78 GRB10 GRID2 GSN HECW1 HTR5A ICA1L IGF1R IGF2 IL12RB2 IL1RAPL1 INPP5F ITGA8 JAKMIP1 JMJD1C KCNQ1 KIAA1614 KLHDC10 KLHL1 L3MBTL1 LIN28B LRRK1 MAGI1 MAGI2 MCCC1 MDGA1 MELTF MKRN3 MOBP MOCS1 N4BP2L1 NAV2 NPAS3 NTM NUDT12 NYAP1 OPCML OSBPL5 PARD6G PCK2 PDE10A PKIA PLEKHG4B PPFIA4 PPP1R2B PRKAG2 PRMT2 PTPRD PTPRN2 R3HCC1 RASGRF1 RBFOX1 RBMXL2 RHOBTB3 RNF141 RPN1 RPS6KA2 RYR3 SCIN SFRP2 SH3BP2 SIAH1 SLC4A7 SLC6A12 SNU13 SPHKAP SRD5A2 SVOPL TDRD5 TENM4 THAP3 THSD7A TIGAR TRPM5 UNC13C USP4 VWA2 WDR27 WIF1 WWOX ZC3H12C ZFAT ZFP64 ZFP90 ZHX3 ZNF154 ZNF331 ZNF385D ZNF396
Column: 41467_2025_65337_MOESM4_ESM.xlsx-Supplemental_Table_3-KnownGene

Paper: PMC12644668
